Paper: PMC6787991
Gene lists read by software from the paper's tables and supplementary files (Rummagene). Names were converted to human gene symbols, whatever the organism studied; row order is not kept.

Column: Supplementary_Data2.xlsx-Repeated_measure_ANOVA_fig_1-Table_SIII
Caption: patients, according to Dunnett's test (Fig. 1). The results from the ANOVA summarised in **Table SIII**  Supporting Data
Genes (18): CCL11, CCL2, CCL5, CXCL1, CXCL10, CXCL9, EGF, HGF, IFNG, IL10, IL13, IL15, IL17A, IL2, IL4, IL6, TNF, VEGFA

Column: Supplementary_Data2.xlsx-Repeated_measure_ANOVA_fig_3-Table_SIII
Caption: patients, according to Dunnett's test (Fig. 1). The results from the ANOVA summarised in **Table SIII**  Supporting Data
Genes (17): CCL11, CCL2, CCL5, CXCL1, CXCL10, CXCL9, EGF, HGF, IFNG, IL13, IL15, IL17A, IL2, IL4, IL6, TNF, VEGFA
